Paper: PMC13521806
Gene lists read by software from the paper's tables and supplementary files (Rummagene). Names were converted to human gene symbols, whatever the organism studied; row order is not kept.

Column: CTM2-16-e70787-s002.docx-0-Antibody
Genes (5): MMP2, ELOB, RBX1, PRAME, GAPDH
